Source: Rummagene, which extracts columns of genes from supplementary tables. Genes are given as human symbols even where the study used another organism, and not in the table's order.

Genes (9): BAG6, C2, C6orf47, CD80, CLIC1, GPANK1, NDUFA2, PLEKHM1, PRB3
Column: 41598_2021_Article_84569.nxml--System

Paper: PMC7933184
